Paper: PMC7083565
Source: Rummagene, which extracts columns of genes from supplementary tables. Genes are given as human symbols even where the study used another organism, and not in the table's order.

Column: PRP2-8-e00576-s001.doc-2-CYP
Caption: metabolic reactions that were monitored and probe substrate concentrations used are shown in Table **S1**  Supplementary Material  Click here for additional data file
Genes (6): CYP1A2 CYP2B6 CYP2C19 CYP2C8 CYP2C9 CYP2D6

Column: PRP2-8-e00576-s001.doc-3-CYP
Caption: metabolic reactions that were monitored and probe substrate concentrations used are shown in Table **S1**  Supplementary Material  Click here for additional data file
Genes (8): CYP1A2 CYP2A6 CYP2B6 CYP2C19 CYP2C8 CYP2C9 CYP2E1 PPIG
